Gene lists read by software from the paper's tables and supplementary files (Rummagene). Names were converted to human gene symbols, whatever the organism studied; row order is not kept.

Genes (1910): AAK1 AASDHPPT ABHD2 ABHD5 ABI3 ABL2 ABLIM1 ACAP1 ACAP2 ACOT9 ACOX1 ACSL1 ACSL4 ACTB ACTG1 ACTN4 ACTR2 ACTR3 ADA2 ADAM10 ADAM17 ADAM8 ADAP1 ADAP2 ADAR ADCY7 ADD1 ADGRE2 ADGRE5 ADM ADPGK ADRB2 ADTRP AFF4 AFTPH AGO4 AGTPBP1 AGTRAP AHR AIF1 AK2 AKAP13 AKIRIN2 ALDH2 ALDH3B1 ALOX5 ALPK1 AMPD2 ANAPC15 ANAPC16 ANKH ANKRD13A ANKRD13D ANKRD17 ANKRD28 ANKRD36B ANKRD44 ANP32A ANP32B ANP32E ANPEP ANXA2 ANXA2R ANXA4 ANXA5 AOAH AP1S2 AP2A1 AP2S1 AP3M2 AP5B1 APAF1 APLP2 APMAP APOBEC3A APOBR APOLD1 APRT AQP3 AQP9 ARAP1 ARAP2 ARHGAP15 ARHGAP26 ARHGAP27 ARHGDIB ARHGEF40 ARID1A ARID3A ARID5B ARL4C ARL5B ARL6IP1 ARL6IP5 ARL8B ARPC3 ARPC5 ARRB1 ARRB2 ASAH1 ASAP1 ASF1A ASGR1 ASPH ASXL1 ATAD2 ATF3 ATF4 ATF6 ATF7IP2 ATG16L2 ATG3 ATG7 ATOSB ATP11A ATP1B3 ATP2B1 ATP5F1D ATP5IF1 ATP5MG ATP5MK ATP5PB ATP6AP1 ATP6V0A1 ATP6V0B ATP6V0C ATP6V0D1 ATP6V0E1 ATP6V0E2 ATP6V1A ATP6V1B2 ATP6V1E1 ATP8B2 ATXN7L1 AZI2 AZIN1 B4GALT5 BACH1 BASP1 BATF BAZ1A BAZ2B BBLN BCAS2 BCL11A BCL11B BCL2A1 BCL3 BCL6 BCL7C BEST1 BEX2 BHLHE40 BICD2 BICDL1 BID BIN1 BIRC2 BLTP1 BLTP3B BLVRB BMP2K BNIP2 BNIP3 BOLA2B BRI3 BST1 BST2 BTF3 BTG1 BTG2 BTG3 BTK BUB3 C11orf21 C12orf57 C12orf75 C19orf12 C19orf38 C19orf53 C1QBP C1orf162 C1orf21 C1orf35 C3AR1 C5AR1 C6orf62 C9orf72 CACUL1 CACYBP CALHM6 CALM1 CAMK1 CAMK1D CAMK4 CAMKK2 CANX CAP1 CAPG CAPNS1 CAPZA2 CARD16 CARHSP1 CASK CASP1 CASP10 CASP4 CAST CBFA2T3 CBL CBX5 CCDC141 CCDC167 CCDC59 CCDC66 CCDC88A CCDC88B CCL20 CCL3 CCL3L1 CCL4 CCL4L2 CCL5 CCND2 CCNG1 CCNK CCNL1 CCNQ CCNY CCPG1 CCR1 CCR4 CCR6 CCR7 CCRL2 CCSER2 CCT2 CCT4 CCT8 CD14 CD163 CD2 CD247 CD27 CD28 CD300A CD300E CD300LF CD302 CD33 CD36 CD3D CD3E CD3G CD46 CD5 CD52 CD55 CD6 CD63 CD68 CD74 CD83 CD86 CD8A CD8B CD93 CD99 CDA CDC14A CDC25B CDC42EP2 CDC42EP3 CDK19 CDKN1A CDKN1B CDKN1C CEBPA CEBPB CEBPD CEBPZ CELF1 CENPC CENPK CENPM CENPX CEP170 CEP350 CEP63 CFAP20 CFAP36 CFD CFLAR CFP CHCHD2 CHD3 CHD9 CHMP1A CHMP1B CHMP4B CHMP5 CHMP7 CHP1 CHPT1 CHST15 CIITA CIMAP1B CIRBP CIRSR CKAP4 CKS2 CLDND1 CLEC12A CLEC2D CLEC4A CLEC4E CLEC7A CLIC1 CLIC4 CLIP1 CLN5 CLPP CMIP CMPK2 CMTM6 CMTM8 CNOT6L CNPY3 COLGALT1 COMMD6 COMTD1 COP1 COPS6 CORO1B CORO1C COTL1 COX4I1 COX6C COX7A2 COX7C COXFA4 COXFA4L3 CPD CPEB2 CPEB4 CPPED1 CPQ CPVL CR1 CREB5 CREBBP CREBZF CREG1 CREM CRIP1 CRK CRTAP CRTC3 CSF1R CSF2RA CSF2RB CSF3R CSGALNACT2 CSNK1A1 CSRNP1 CST3 CSTA CTBP2 CTBS CTCF CTDSP1 CTLA4 CTNNA1 CTNNB1 CTSB CTSC CTSD CTSH CTSL CTSS CTSW CTSZ CUTA CUX1 CX3CR1 CXCL16 CXCL2 CXCL3 CXCL8 CXCR2 CXCR4 CXXC5 CYB561A3 CYB5B CYB5D1 CYB5R4 CYBA CYBB CYCS CYFIP1 CYP1B1 CYP51A1 CYRIA CYRIB CYSTM1 CYTH4 CYTIP DAD1 DAPK1 DAPP1 DAZAP2 DBF4 DBNL DCXR DDT DDX24 DDX3X DDX60 DDX60L DENND10 DENND3 DENND5A DGCR6L DGKA DGLUCY DHRS7 DIAPH1 DIAPH2 DICER1 DIP2B DMXL2 DNAAF1 DNAJA1 DNAJA2 DNAJC1 DNAJC19 DNAJC5 DNAJC9 DNM2 DNMT1 DNPH1 DOCK2 DOCK5 DOCK8 DOK3 DPP7 DPYD DPYSL2 DRAM1 DSE DTX3L DUSP1 DUSP16 DUSP3 DUSP4 DUSP5 DUSP6 DYNC1LI1 DYNLRB1 DYRK1A DYRK2 DYSF EAF1 EAF2 EAPP EBAG9 EBPL ECH1 ECI2 EDF1 EEF1A1 EEF1B2 EEF1D EEF1G EEIG1 EFHD2 EGR1 EGR3 EHBP1L1 EHD1 EID1 EID2 EIF2AK2 EIF3D EIF3E EIF3F EIF3K EIF3L EIF4EBP1 EIF4G1 ELF4 ELL2 EMC6 EMC7 EMILIN2 EML4 ENY2 EP300 EPB41 EPB41L3 EPC1 EPHB6 EPN1 EPSTI1 ERBIN EREG ERGIC1 ERGIC2 ERICH1 ERP29 ESRRA ETF1 ETFB ETS1 ETS2 ETV3 ETV6 EVI2A EVI2B EVI5 EVL EZR FAM107B FAM120A FAM162A FAM53C FAM8A1 FAM91A1 FANK1 FAR1 FAU FBLN5 FBLN7 FBP1 FBXL5 FBXO9 FCER1G FCF1 FCGR1A FCGR2A FCGR3A FCGR3B FCGRT FCMR FCN1 FERMT3 FES FEZ2 FFAR2 FGD2 FGD4 FGFBP2 FGL2 FGR FHIT FKBP15 FKBP1A FLI1 FLNA FLOT1 FLOT2 FLT3LG FMNL1 FMR1 FNDC3B FNIP1 FNIP2 FOLR3 FOS FOSB FOSL2 FOXO3 FOXP1 FOXP3 FPR1 FPR2 FRY FTH1 FTL FXYD1 FXYD2 FXYD5 G0S2 G6PD GAB2 GABARAP GADD45A GADD45B GAK GALM GALNT1 GALT GAPT GAS7 GASK1B GATA3 GBP1 GBP2 GBP3 GCA GCC2 GCH1 GCHFR GCNT4 GDI2 GIMAP1 GIMAP2 GIMAP5 GIMAP7 GK GLCCI1 GLIPR2 GLRX GLT1D1 GLUL GLYR1 GM2A GMIP GNAI2 GNAI3 GNB1 GNB2 GNB4 GNG10 GNL3L GNLY GNS GPBAR1 GPCPD1 GPN3 GPR174 GPR183 GPR84 GPRIN3 GRAP GRB2 GRINA GRK2 GRK3 GRN GSAP GSE1 GSN GSPT1 GSTK1 GSTM3 GSTO1 GSTP1 GTF2B GTF2I GTF3A GYPC GZMA GZMB GZMH H1-2 H1-3 H1-4 H2AZ1 H2AZ2 H3-3A H3-3B H3C4 H4C3 HACD1 HACD3 HAUS3 HAVCR2 HAX1 HCAR2 HCAR3 HCK HCLS1 HDAC5 HDAC9 HDDC2 HELLS HELZ2 HERC5 HES1 HES4 HHEX HIF1A HINT1 HIPK2 HIPK3 HIVEP1 HK3 HLA-A HLA-B HLA-DMA HLA-DMB HLA-DPA1 HLA-DPB1 HLA-DQA1 HLA-DQA2 HLA-DQB1 HLA-DRA HLA-DRB1 HLA-DRB5 HLA-F HM13 HMGB1 HMGB2 HMGN1 HMGN2 HMGN3 HMOX1 HNMT HNRNPA1 HOOK3 HOPX HPGD HPRT1 HRH2 HSBP1 HSH2D HSP90AB1 HSPA1B HSPA6 HSPA8 HSPB1 HSPE1 HYCC2 ICA1 ICAM1 ICOS ID2 ID3 IER2 IER3 IER5 IER5L IFI30 IFI35 IFI44 IFI44L IFI6 IFIH1 IFIT1 IFIT2 IFIT3 IFITM2 IFITM3 IFNAR1 IFNGR1 IFNGR2 IFRD1 IGBP1 IGF2R IGFBP7 IGSF6 IKZF2 IL13RA1 IL15 IL17RA IL18 IL1A IL1B IL1RN IL2RA IL32 IL6ST IL7R IMP3 IMPDH1 INPP4B INPP5D INPPL1 INSIG1 INTS6 IPMK IQGAP1 IQSEC1 IRAG2 IRAK1 IRAK3 IRF7 IRF8 ISCU ISG15 ISG20 ITCH ITGA4 ITGA5 ITGA6 ITGAL ITGAM ITGAX ITGB1 ITGB1BP1 ITGB2 ITGB7 ITK ITM2A ITM2B ITPR2 ITPRID2 ITPRIP ITPRIPL2 JAK2 JAML JARID2 JDP2 JMJD1C JUN JUNB KCNE3 KCNJ2 KCNK6 KCTD12 KDM1B KDM4B KDM5C KDM6B KDM7A KIAA0513 KIAA0930 KIDINS220 KIF13A KIF1B KIF2A KLF10 KLF2 KLF3 KLF4 KLF6 KLHDC2 KLRD1 KLRG1 KLRK1 KMT2A KMT2C KRR1 KYNU LACTB LAIR1 LAIR2 LAMP1 LAMP2 LAMTOR1 LAMTOR3 LAMTOR4 LAP3 LAPTM4A LAPTM5 LASP1 LAT LAT2 LATS2 LAX1 LBH LCK LCOR LCP1 LCP2 LDHB LDLR LDLRAP1 LEF1 LEPROTL1 LFNG LGALS1 LGALS2 LGALS3 LGALS9 LIG1 LILRA1 LILRA2 LILRA5 LILRA6 LILRB1 LILRB2 LILRB3 LILRB4 LIMD2 LIME1 LIMK2 LINS1 LITAF LMO2 LONRF1 LPAR6 LPCAT1 LPCAT2 LPGAT1 LRCH4 LRP1 LRPAP1 LRR1 LRRC25 LRRC8C LRRFIP1 LRRFIP2 LRRK2 LSP1 LST1 LTA4H LTB LTBR LY6E LY86 LY96 LYAR LYL1 LYN LYSMD2 LYST LYZ MACROH2A1 MAF MAFB MAFF MAFG MAGOH MAL MAN1A1 MAN2B1 MAP2K3 MAP3K11 MAP3K2 MAP3K20 MAP3K3 MAP3K8 MAPK1 MAPK14 MAPKAPK2 MAPKAPK3 MARCKS MAST3 MAST4 MATK MBD6 MBOAT7 MCL1 MCM3 MCOLN1 MCTP1 MCTP2 MCUB MDH1 MDH2 MED13 MED13L MEF2A MEF2C MEFV MEGF9 METAP2 METRNL METTL26 MFSD1 MGAT1 MGAT4A MGRN1 MGST1 MICAL2 MICU1 MID1IP1 MIDN MIF MKLN1 MKNK2 MLKL MLLT3 MNDA MOB3A MPC2 MPEG1 MPHOSPH8 MPP1 MPRIP MRPL43 MRPL51 MRPL57 MRPS2 MRPS25 MS4A4A MS4A6A MS4A7 MSL1 MSN MSRB1 MSRB2 MT-ATP6 MT-CYB MT-ND1 MT-ND2 MT1X MTERF4 MTF1 MTMR6 MTPN MTRFR MTSS1 MX1 MX2 MXD1 MYADM MYBL1 MYD88 MYO15B MYO1F MYO1G MYO9B MYOF MZT2A MZT2B NACA NADK NAE1 NAGA NAGK NAIP NAMPT NAP1L4 NAPA NASP NBEAL2 NBN NBPF14 NBPF19 NCBP2AS2 NCF1 NCF2 NCF4 NCK2 NCKAP1L NCOA1 NCOA2 NCOA4 NCOR2 NDC80 NDFIP1 NDUFA6 NDUFB4 NDUFB8 NDUFS5 NDUFV2 NEDD9 NEU1 NFAM1 NFE2 NFE2L2 NFIL3 NFKB1 NFKB2 NFKBIA NFKBID NFKBIE NFKBIZ NGRN NHSL2 NIN NINJ1 NINJ2 NIPBL NKG7 NLRP3 NME2 NMI NOA1 NOL11 NOL7 NOP53 NOP56 NOTCH1 NOTCH2 NPC2 NPL NPM1 NPTN NR3C1 NR4A1 NR4A2 NR4A3 NRGN NRIP1 NSA2 NSD3 NSMCE3 NT5C2 NT5C3A NUCKS1 NUCLEOLIN NUDT16 NUMB NUP214 NUP37 NUP58 NXF1 OARD1 OAS1 OAS2 OAS3 OASL OAZ1 OAZ2 OCIAD2 ODF2L OFD1 OGFR OGFRL1 OLR1 OPTN OSBPL11 OSCAR OSGIN2 OSM OST4 OSTM1 OTUD1 OXLD1 OXNAD1 OXSR1 P2RX1 P2RX4 P2RX7 P2RY10 P2RY13 PAFAH1B3 PAICS PAK1 PARK7 PARP14 PARP8 PARP9 PARVG PASK PATL1 PBX2 PBX4 PBXIP1 PCF11 PCNA PDCD2 PDCD6IP PDE3B PDLIM7 PEBP1 PECAM1 PELI1 PELI2 PFKFB3 PGD PGLS PGM2L1 PHACTR1 PHC2 PHF1 PHF19 PHF20L1 PHF21A PHLDA2 PI16 PIAS1 PICALM PIK3AP1 PIK3CG PIK3IP1 PIK3R1 PIK3R5 PILRA PIM2 PIM3 PIP4P2 PITPNA PKIA PKN1 PKN2 PLAAT4 PLAC8 PLAGL2 PLAUR PLBD1 PLCB1 PLCB2 PLCG2 PLCL1 PLEC PLEK PLEKHA1 PLEKHA2 PLEKHF2 PLEKHM1 PLEKHO1 PLEKHO2 PLGRKT PLIN2 PLIN3 PLP2 PLSCR1 PLXDC2 PLXNB2 PLXNC1 PLXND1 PMAIP1 PML PNO1 PNP PNPLA8 PNPT1 PNRC1 POLE3 POLR1H POLR2I POU2F2 PPA1 PPCDC PPDPF PPFIA1 PPIA PPIF PPIH PPIP5K2 PPM1F PPP1R10 PPP1R15A PPP1R15B PPP1R16B PPP1R18 PPP1R2 PPP1R35 PPP1R9B PPP2R5C PPP3CA PPP3CC PPP3R1 PPT1 PPTC7 PRAM1 PRCP PRDX2 PRDX5 PREX1 PRF1 PRKACA PRKAG2 PRKAR1A PRKCA PRKCB PRKCD PRKRA PRMT2IP PROK2 PRPF3 PRPF31 PRPF40A PRR13 PRR14L PRR7 PSAP PSEN1 PSIP1 PSMA2 PSMC5 PSMD8 PTAFR PTBP3 PTEN PTGER2 PTGES3 PTGS2 PTK2B PTMA PTPN12 PTPN22 PTPN6 PTPN7 PTPRC PTPRE PTPRJ PTTG1 PTTG1IP PTX3 PURB PYCARD PYGL PYHIN1 PYM1 QKI QPCT QSOX1 R3HDM1 RAB10 RAB11FIP1 RAB1A RAB21 RAB24 RAB27A RAB31 RAB32 RAB33A RAB3D RAB5C RAB7A RABGAP1L RABGEF1 RAC1 RACK1 RAF1 RALB RALGAPA2 RALGPS2 RAN RANBP6 RAP1B RAP2C RAPGEF1 RAPGEF2 RAPGEF6 RARA RASA2 RASA3 RASGEF1B RASGRP1 RASGRP4 RASSF2 RASSF4 RASSF5 RBCK1 RBM23 RBM38 RBM47 RBMS1 RBP7 RC3H1 RCAN3 RCOR1 REL RELT RFC3 RGCC RGS1 RGS10 RGS18 RGS19 RGS2 RHBDD2 RHBDF2 RHOA RHOB RHOC RHOH RHOQ RIC3 RICTOR RIGI RILPL2 RIN2 RIN3 RIOK3 RIPK2 RIPOR1 RIPOR2 RLIG1 RLIM RNASE2 RNASE6 RNASEH2B RNASEK RNF13 RNF130 RNF141 RNF144B RNF149 RNF166 RNF169 RNF181 RNF19B RNF213 RNF24 RNH1 RNMT ROCK1 RORA RP2 RPL10 RPL10A RPL11 RPL12 RPL13 RPL13A RPL14 RPL15 RPL17 RPL18 RPL18A RPL19 RPL21 RPL22 RPL23A RPL24 RPL26 RPL27 RPL27A RPL28 RPL29 RPL3 RPL30 RPL31 RPL32 RPL34 RPL35 RPL35A RPL36 RPL36A RPL36AL RPL37 RPL37A RPL38 RPL39 RPL4 RPL41 RPL5 RPL6 RPL7 RPL7A RPL8 RPL9 RPLP0 RPLP1 RPLP2 RPN1 RPP38 RPS10 RPS12 RPS13 RPS14 RPS15 RPS15A RPS16 RPS18 RPS19 RPS2 RPS20 RPS21 RPS23 RPS24 RPS25 RPS26 RPS27 RPS27A RPS28 RPS29 RPS3 RPS3A RPS4X RPS5 RPS6 RPS6KA1 RPS6KA3 RPS7 RPS8 RPS9 RPSA RRAS RRBP1 RREB1 RRM1 RRP12 RSAD2 RSBN1 RSL1D1 RSL24D1 RTKN2 RTN3 RTN4 RTRAF RUFY1 RWDD1 RXRA RYBP S100A11 S100A12 S100A6 S100A8 S100A9 S1PR4 SAMD4B SAMD9L SAP18 SAP30BP SARAF SASH3 SASS6 SAT1 SBDS SBF2 SBNO2 SCARB2 SCIMP SCLT1 SCO2 SCPEP1 SDCBP SEC11C SEC14L1 SEC22B SECTM1 SELENOK SELENOM SELENOW SELPLG SEM1 SEMA4A SEPTIN1 SEPTIN6 SERINC1 SERP1 SERPINA1 SERPINB1 SERPINB6 SERPINB8 SERPINB9 SERTAD2 SESN3 SESTD1 SETX SF1 SFI1 SFMBT1 SFT2D1 SFXN1 SGF29 SGK1 SH2B3 SH2D1A SH2D3C SH3BGRL SH3BGRL3 SH3BP2 SH3GLB1 SH3YL1 SHKBP1 SHMT2 SHOC2 SHTN1 SIDT2 SIGLEC1 SIGLEC10 SIGLEC14 SIK3 SIL1 SINHCAF SIPA1 SIPA1L1 SIRPA SIRPB1 SIRPG SIT1 SIVA1 SKA2 SKAP1 SKAP2 SKIL SKP1 SLA SLAMF1 SLAMF7 SLC11A1 SLC12A9 SLC15A3 SLC15A4 SLC16A3 SLC16A6 SLC24A4 SLC25A3 SLC25A37 SLC27A3 SLC2A4RG SLC2A6 SLC31A2 SLC36A4 SLC38A1 SLC39A10 SLC43A2 SLC43A3 SLC4A7 SLC6A6 SLC7A6 SLC7A7 SLC8A1 SLCO3A1 SLFN5 SMC2 SMC3 SMC4 SMCO4 SMDT1 SMG6 SMIM14 SNAI1 SNAP23 SNN SNRPB2 SNRPD2 SNRPF SNRPG SNRPN SNU13 SNX10 SNX18 SNX2 SNX3 SOD1 SOD2 SORT1 SOS2 SOX4 SP100 SP110 SPAG9 SPECC1 SPG11 SPI1 SPN SPOCK2 SPON2 SPOPL SPPL2A SPTAN1 SPTLC2 SQSTM1 SRGAP2 SRGAP2B SRGN SRP14 SRPK1 SRSF7 SS18L2 SSR2 ST3GAL5 ST8SIA1 ST8SIA4 STAB1 STAM STAT1 STAT2 STAT5A STAT6 STEAP4 STK10 STK17A STK26 STK38L STK40 STMN1 STMN3 STMP1 STOM STRAP STX11 STX3 STX4 STX7 STXBP2 SUB1 SULF2 SULT1A1 SUMO2 SUSD3 SUSD6 SUZ12 SVIL SVIP SWAP70 SYK SYNE2 SYNE3 SYNGR2 SYNRG TAB2 TACC1 TAF1D TALDO1 TANK TAOK1 TAOK3 TAPBP TASL TBC1D1 TBC1D4 TBC1D9 TBCC TBK1 TBL1X TBXAS1 TCF4 TCF7 TCF7L2 TCIRG1 TDP2 TECR TENT5A TENT5C TERF2IP TES TESC TESPA1 TET2 TET3 TFEB TFEC TGFB1 TGFBI THEM4 THEMIS2 THOC3 THYN1 TIGIT TIMM9 TIMP1 TIMP2 TKT TLE3 TLE4 TLE5 TLK1 TLN1 TLR1 TLR2 TLR4 TLR6 TLR8 TMA7 TMBIM6 TMEM127 TMEM131 TMEM14B TMEM154 TMEM165 TMEM170B TMEM176B TMEM204 TMEM205 TMEM238 TMEM243 TMEM63A TMEM71 TMEM88 TMOD3 TMSB10 TMT1A TMUB1 TNF TNFAIP2 TNFAIP3 TNFAIP6 TNFRSF10B TNFRSF1A TNFRSF1B TNFRSF25 TNFRSF4 TNFSF10 TNFSF13 TNFSF13B TNIK TNRC18 TNRC6C TOM1 TOMM20 TOMM5 TOMM7 TP53INP2 TPD52L2 TPGS2 TPM3 TPP1 TPR TPT1 TRAF3IP3 TRAT1 TREM1 TRIB1 TRIM22 TRIM25 TRIM38 TRIM44 TRIM56 TRIM8 TRIOBP TRIP12 TRMT10C TRMT112 TSC22D2 TSC22D3 TSEN34 TSHZ2 TSLIG3B TSPAN5 TSPO TSPYL1 TSPYL2 TSTD1 TTC3 TTC39C TTN TTYH3 TUBA1B TUT4 TUT7 TXK TXNIP TYK2 TYMP TYROBP UBA52 UBB UBC UBE2D1 UBE2D2 UBE2J1 UBE2L6 UBE2N UBE2R2 UBE2S UBE2W UBE2Z UBXN1 UCP2 UFC1 UFD1 UHRF2 ULK1 UNC119 UNC13D UNC93B1 UPP1 UQCRFS1 UQCRH URI1 USP1 USP10 USP25 USP3 USP32 USP4 USP8 UXS1 UXT VAMP2 VASP VAV1 VCAN VCL VEGFA VMP1 VNN2 VPS8 VRK2 VSIR WAC WARS1 WAS WASHC4 WDFY2 WDFY3 WDR26 WDR54 WSB1 WTAP WWC3 XAF1 XIAP XPO6 YBX1 YBX3 YEATS4 YIPF3 YME1L1 YWHAG YWHAZ YY1 YY1AP1 ZAP70 ZBP1 ZBTB10 ZBTB25 ZBTB43 ZBTB7A ZC3H12A ZC3H12D ZCCHC2 ZDHHC20 ZDHHC7 ZEB2 ZFAND3 ZFAND5 ZFC3H1 ZFHX3 ZFP36 ZFP36L1 ZFP36L2 ZFYVE16 ZMIZ1 ZNF101 ZNF106 ZNF267 ZNF316 ZNF331 ZNF385A ZNF467 ZNF516 ZNF791 ZNF831 ZNF92 ZNFX1 ZSWIM6 ZYX
Column: pnas.2221007120.sd02.xlsx-Treg-gene
Caption: Dataset S02 (XLSX)  Click here for additional data file

Genes (1770): A1BG AAK1 ABCA1 ABCA7 ABCF1 ABHD17A ABHD5 ABTB1 ACAP1 ACAP2 ACOT9 ACSL1 ACSL4 ACTB ACTN1 ACTN4 ACTR2 ACTR3 ACTR6 ADA2 ADAM10 ADAM17 ADAP2 ADAR ADARB1 ADGRE2 ADGRG1 ADISSP ADM ADPGK ADRB2 AFF1 AFTPH AGAP1 AGFG1 AGO4 AGTRAP AHCTF1 AHI1 AHNAK AHR AIF1 AKAP13 AKIRIN2 AKNA AKT3 ALDH2 ALDH3B1 ALOX5 ALOX5AP ALPK1 AMPD2 ANAPC16 ANKRD13A ANKRD36C ANP32A ANP32E ANPEP ANXA1 ANXA2 ANXA2R ANXA5 ANXA6 AOAH AP1S2 AP2B1 AP2S1 AP5B1 APAF1 APC APLP2 APMAP APOBEC3A APOBEC3G APOBR APP APRT AQP3 AQP9 ARAP1 ARAP2 AREG ARGLU1 ARHGAP26 ARHGAP27 ARHGEF1 ARHGEF11 ARHGEF40 ARID3A ARID5B ARL4C ARL5A ARL5B ARL6IP1 ARL6IP5 ARL8B ARPC1B ARPC3 ARPC4 ARPC5 ARPC5L ARRB1 ARRB2 ASAH1 ASAP1 ASGR1 ASTE1 ATF3 ATF4 ATG12 ATG16L2 ATG3 ATG7 ATM ATMIN ATOSA ATOSB ATP11A ATP13A3 ATP2B1 ATP2B4 ATP5ME ATP6AP1 ATP6V0A1 ATP6V0B ATP6V0C ATP6V0D1 ATP6V1A ATP6V1B2 ATP6V1F ATP8A1 ATXN7L3B AUTS2 AZI2 AZIN1 B2M B3GNT2 B4GALT4 B4GALT5 BACH1 BASP1 BAZ1A BAZ2B BBC3 BBLN BCL11A BCL11B BCL2A1 BCL3 BCL6 BCL7C BCL9L BDP1 BEST1 BHLHE40 BID BLOC1S4 BLOC1S6 BLVRA BLVRB BMP2K BNIP2 BNIP3L BOD1L1 BRD7 BRI3 BST1 BST2 BTG3 BTK BTN3A2 BUB3 C12orf57 C12orf75 C16orf54 C19orf38 C1orf162 C1orf21 C1orf56 C21orf91 C3AR1 C5AR1 C9orf72 C9orf78 CA5B CACUL1 CACYBP CALHM6 CALM1 CALR CAMK1 CAMK2N1 CAMK4 CAMKK2 CAP1 CAPG CAPZA1 CAPZA2 CARD11 CARD16 CARD8 CARHSP1 CARS2 CASP1 CASP4 CASP8 CAT CBFA2T3 CBL CBLB CBLL1 CCDC107 CCDC186 CCDC85B CCDC88A CCDC88B CCDC88C CCL20 CCL3 CCL3L1 CCL4L2 CCL5 CCND2 CCND3 CCNG2 CCNH CCNL1 CCNY CCR1 CCR7 CCRL2 CCSER2 CD14 CD163 CD2 CD226 CD247 CD27 CD300E CD300LF CD302 CD320 CD33 CD36 CD3D CD3E CD3G CD4 CD40LG CD44 CD46 CD47 CD5 CD52 CD55 CD6 CD68 CD69 CD74 CD79B CD81 CD82 CD83 CD84 CD86 CD8B CD93 CD96 CD99 CDA CDC25B CDC42EP2 CDC42EP3 CDC42SE2 CDK13 CDK2AP2 CDKN1A CDKN1B CDKN1C CDKN2AIP CEBPB CEBPD CEBPZ CELF1 CENPC CENPF CEP170 CEP63 CEP78 CERS6 CERT1 CFAP97 CFD CFH CFP CHCHD10 CHD3 CHMP1B CHMP4B CHMP5 CHORDC1 CHP1 CHST12 CHST15 CHST2 CIB1 CIITA CIMAP1B CIRBP CKAP2 CKAP4 CLEC12A CLEC2D CLEC4A CLEC4E CLEC7A CLIC4 CLSTN1 CMC1 CMIP CMPK1 CMPK2 CMTM6 CNOT2 CNOT6L CNPY2 CNPY3 COMMD6 COP1 COPS9 CORO1C COTL1 COX6C COXFA4 COXFA4L3 CPEB4 CPPED1 CPVL CR1 CRBN CREB5 CREBBP CREBZF CREG1 CRIP1 CRK CRTAP CSF1R CSF2RA CSF2RB CSF3R CSGALNACT2 CSK CSNK1A1 CSNK1E CSRNP1 CST3 CST7 CSTA CSTB CTBP2 CTBS CTLA4 CTNNA1 CTNNB1 CTSA CTSB CTSC CTSD CTSH CTSL CTSS CTSW CTSZ CUX1 CWC15 CWF19L2 CXCL16 CXCL2 CXCL3 CXCL8 CXCR2 CXCR3 CXCR4 CXXC5 CYB5D1 CYB5R4 CYBB CYFIP1 CYFIP2 CYP1B1 CYRIA CYSLTR1 CYSTM1 CYTH4 DAD1 DAPK1 DAPP1 DAZAP2 DBF4 DBNL DCP2 DDHD1 DDOST DDX18 DDX21 DDX24 DDX46 DDX50 DDX52 DDX6 DDX60 DDX60L DECR1 DEF8 DEK DENND10 DENND1A DENND2D DENND3 DENND5A DGKZ DGLUCY DHRS7 DHX36 DIAPH1 DICER1 DIP2A DIP2B DMXL2 DNAAF1 DNAJB1 DNAJB6 DNAJB9 DNAJC1 DNAJC21 DNAJC8 DOCK2 DOCK5 DOCK8 DOK2 DOK3 DOT1L DPEP2 DPYD DPYSL2 DRAM1 DRAP1 DSE DSTN DTD1 DTX3L DUSP1 DUSP2 DUSP6 DUSP8 DYNLL1 DYNLL2 DYNLT1 DYRK2 DYSF E2F3 EAF1 ECE1 EDEM1 EDEM3 EFHD2 EGR1 EGR3 EHBP1L1 EID1 EIF1AX EIF2AK2 EIF4A1 EIF4A2 ELF1 ELL ELOVL5 EMB EMC7 EMILIN2 ENO1 ENTPD1 EOMES EP300 EPB41L3 EPHA4 EPSTI1 EREG ERGIC1 ERICH1 ERLEC1 ETF1 ETHE1 ETS1 ETS2 ETV6 EVI2A EVI2B EVI5 EVL EZR F2R F5 FAM117A FAM120A FAM133B FAM177A1 FAM91A1 FAR1 FASLG FAU FBP1 FBRS FBXL5 FBXO32 FBXW4 FCER1G FCGR1A FCGR2A FCGR3A FCGR3B FCGRT FCN1 FCRL6 FES FFAR2 FGD2 FGD4 FGFBP2 FGL2 FGR FKBP11 FKBP15 FKBP1A FKBP5 FLNA FLOT2 FLT3LG FNDC3B FOLR3 FOS FOSB FOXO3 FOXP1 FPR1 FPR2 FRAT2 FRY FTH1 FTL FYB1 FYN FYTTD1 G0S2 GAA GAB2 GAB3 GABARAP GADD45A GALNT10 GAPT GARRE1 GAS7 GASK1B GATA3 GBP1 GBP2 GCA GCH1 GCLM GDI2 GIMAP4 GK GLCCI1 GLRX GLS GLT1D1 GLUL GM2A GMCL1 GMFG GNAI2 GNAQ GNB2 GNB4 GNG10 GNG2 GNLY GNS GOLGA4 GOLGA8A GON4L GPATCH2 GPBAR1 GPCPD1 GPR132 GPR155 GPR174 GPR84 GPX4 GRAMD1A GRAP2 GRB2 GRINA GRK2 GRK3 GRN GSN GSTO1 GSTP1 GUK1 GZMA GZMB GZMH GZMM H1-2 H1-3 H1-4 H2AZ2 H3-3A H4C3 HAUS3 HAVCR2 HCAR2 HCAR3 HCK HCST HDAC9 HDLBP HELZ2 HERC5 HES1 HES4 HEXB HEXIM1 HHEX HIF1A HINT1 HIPK2 HIVEP1 HK3 HLA-C HLA-DMA HLA-DMB HLA-DPA1 HLA-DQA1 HLA-DQA2 HLA-DQB1 HLA-DRA HLA-DRB1 HLA-DRB5 HLA-F HMGB1 HMGN1 HMGN3 HMOX1 HNMT HNRNPA2B1 HNRNPDL HNRNPU HOOK3 HOPX HPCAL1 HRH2 HSBP1 HSD17B11 HSH2D HSP90AA1 HSP90AB1 HSP90B1 HSPA5 HSPA6 HSPA8 HTATSF1 HYCC2 ICAM1 ICOS ID2 IDI1 IDS IER2 IER3 IER3IP1 IER5L IFI16 IFI30 IFI35 IFI44 IFI44L IFI6 IFIH1 IFIT1 IFIT2 IFIT3 IFIT5 IFITM3 IFNAR1 IFNG IFNGR1 IFNGR2 IFRD1 IFT25 IGFBP7 IGSF6 IKZF3 IL10RB IL13RA1 IL17RA IL18 IL1A IL1B IL1RN IL2RG IL32 IL4R IL5RA IL6R IL6ST IL7R IMPA2 IMPDH1 INSIG1 IPMK IQGAP1 IQSEC1 IRAG2 IRAK3 IRF2 IRF7 IRF8 IRF9 IRS2 ISCA1 ISG15 ITGA4 ITGAL ITGAX ITGB1 ITM2A ITM2B ITPK1 ITPRID2 ITPRIP ITSN2 JAK1 JAK2 JAK3 JAKMIP2 JAML JARID2 JDP2 JMJD1C JMJD6 JUNB KCNA3 KCNE3 KCNJ2 KCTD12 KDM1B KDM5B KDM6B KIAA0319L KIAA0513 KIAA0930 KIF13A KIF21A KIF2A KIFAP3 KLF10 KLF13 KLF3 KLF4 KLF6 KLF9 KLHL24 KLRD1 KLRG1 KMT2A KMT2C KRR1 KRT10 KRTCAP2 KTN1 KYNU LACTB LAIR2 LAMP2 LAMTOR4 LAP3 LAPTM4A LAPTM5 LAT LAT2 LAX1 LBH LCK LCP2 LDHA LDLR LFNG LGALS2 LGALS3 LGALS9 LILRA1 LILRA2 LILRA5 LILRA6 LILRB1 LILRB2 LILRB3 LILRB4 LIMD2 LIME1 LIMK2 LIMS1 LITAF LLGL2 LMAN1 LMNB1 LMO2 LONRF1 LPAR2 LPCAT2 LPIN1 LRCH4 LRP1 LRRC25 LRRFIP1 LRRK2 LSM1 LSM14A LSM8 LST1 LTA4H LTB LTBP4 LTBR LUC7L3 LUZP1 LY6E LY86 LY96 LYAR LYL1 LYN LYST LYZ M6PR MACF1 MACROH2A1 MAF MAFB MAFF MAFG MAGOH MAL MAML2 MAN2A2 MAN2B1 MANBA MAP2K3 MAP3K1 MAP3K11 MAP3K2 MAP3K20 MAP3K3 MAP3K5 MAP3K8 MAP4K1 MAP4K4 MAP9 MAPK14 MAPKAPK3 MARCKS MARCKSL1 MATK MAZ MBD2 MBNL2 MBOAT7 MCL1 MCOLN1 MCTP1 MCUB MDFIC MDM4 MEAF6 MED10 MED13L MED29 MED30 MED4 MEF2A MEF2C MEFV MEGF9 MESD METTL16 METTL23 MFSD1 MGAT4A MGRN1 MGST1 MGST3 MIB2 MICAL1 MID1IP1 MIF MLF1 MLLT6 MNAT1 MNDA MORF4L1 MPC2 MPEG1 MPHOSPH8 MPP1 MRPL10 MRPL57 MRPL9 MS4A4A MS4A6A MS4A7 MSI2 MSL3 MSRB1 MT-ATP6 MT-ATP8 MT-CO1 MT-CO2 MT-CO3 MT-CYB MT-ND1 MT-ND2 MT-ND3 MT-ND4 MT-ND4L MT-ND5 MTERF2 MTF1 MTFP1 MTMR3 MTMR6 MTSS1 MTX1 MVP MX1 MX2 MXD1 MXD4 MXRA7 MYBL1 MYC MYD88 MYL12A MYL12B MYO15B MYO1F MYO6 MYO9B MYOF MZT2A MZT2B NAA50 NAAA NABP1 NADK NAGA NAGK NAIP NAMPT NAP1L1 NAPA NASP NBDY NBEAL2 NBN NBPF14 NBPF19 NCALD NCAM1 NCF1 NCF2 NCF4 NCK1 NCK2 NCOA1 NCOA4 NCOA7 NCOR2 NDUFA1 NDUFA5 NDUFB10 NDUFC2 NDUFS5 NENF NFAM1 NFATC2 NFATC3 NFE2 NFE2L2 NFIL3 NFKB1 NFKB2 NFKBIA NFKBID NFKBIE NFKBIZ NHERF1 NIN NINJ1 NIPBL NKG7 NLRC3 NLRP1 NLRP3 NME4 NMI NMT2 NOP10 NOP53 NOP56 NOSIP NOTCH1 NOTCH2 NPC2 NPL NPRL2 NQO2 NR1D2 NR4A1 NR4A3 NRGN NSMAF NSMCE3 NT5C2 NT5C3A NTMT1 NUCB2 NUCKS1 NUCLEOLIN NUDT16 NUMB NUP214 NUP58 NXF1 NXT1 OAS1 OAS2 OAS3 OAZ1 OAZ2 OCIAD2 ODC1 ODF2L OFD1 OGFR OGFRL1 OLR1 OPTN ORAI1 ORAI2 ORMDL1 OS9 OSBPL11 OSBPL7 OSCAR OSER1 OSM OST4 OSTC OTUD1 OTULIN OXSR1 P2RX1 P2RX4 P2RY13 P2RY8 PA2G4 PABPC1 PABPC4 PACSIN2 PAG1 PAK1 PARP12 PARP14 PARP15 PARP8 PARP9 PARVG PATL2 PAXX PBX2 PBXIP1 PCBP1 PCF11 PCID2 PCM1 PCSK7 PDCD4 PDE7A PDGFB PDGFD PDIA3 PDLIM7 PDXK PEBP1 PECAM1 PELI1 PELI2 PEPD PERP PET100 PFKFB3 PFN1 PGD PGK1 PGLS PGS1 PHACTR1 PHC2 PHF21A PHLDA1 PHLDA2 PIAS1 PIAS2 PICALM PIK3AP1 PIK3CD PIK3R1 PILRA PIM1 PIM3 PIP4K2A PITPNA PITPNC1 PJA2 PKM PKN2 PLAAT4 PLAC8 PLAGL2 PLAUR PLBD1 PLCB1 PLCB2 PLCG2 PLEC PLEK PLEKHA1 PLEKHA5 PLEKHF1 PLEKHO2 PLIN3 PLK3 PLP2 PLSCR1 PLXDC2 PLXNB2 PLXNC1 PMAIP1 PML PNPLA8 PNRC1 POFUT4 POLD4 POLR2K POU2F2 PPCDC PPDPF PPIA PPIB PPIF PPM1F PPP1R10 PPP1R15A PPP1R15B PPP1R2 PPP2R2B PPP2R5C PPP3CC PPP4C PPT1 PRAM1 PRCP PRDM1 PRDX2 PRELID1 PRF1 PRKAA1 PRKACA PRKACB PRKCD PRKCH PRKCQ PRMT2 PRMT2IP PROK2 PRP4K PRPF38B PRR12 PRR13 PRR5L PRSS23 PSAP PSEN1 PSIP1 PSMA4 PSMB3 PTAFR PTBP3 PTEN PTGDR PTGER4 PTGIR PTGS2 PTK2B PTMA PTPN12 PTPN22 PTPN4 PTPN6 PTPN7 PTPRA PTPRE PTTG1IP PTX3 PURA PURB PYCARD PYGL PYHIN1 PYURF QKI QPCT QSOX1 R3HDM4 RAB10 RAB11FIP1 RAB1A RAB21 RAB24 RAB29 RAB31 RAB32 RAB3D RAB5IF RAB7A RAB8A RAB9A RABAC1 RABGEF1 RAC1 RAC2 RAF1 RALB RALGAPA1 RALGAPA2 RALGPS2 RAP1B RAP2A RAPGEF2 RARA RASA3 RASAL3 RASGEF1B RASGRP1 RASGRP4 RASSF1 RASSF2 RASSF3 RASSF4 RBL2 RBM47 RBM8A RBMX RBP7 RBPJ RC3H1 RCAN3 RCOR1 RECQL RELT RESF1 REX1BD REXO2 RFC1 RGCC RGS16 RGS18 RGS19 RGS2 RGS9 RHOA RHOB RHOF RHOG RHOQ RICTOR RIGI RILPL2 RIN2 RIN3 RIOK3 RIPK2 RNASE2 RNASE6 RNASEK RNASET2 RNF125 RNF13 RNF130 RNF141 RNF144B RNF149 RNF166 RNF168 RNF19A RNF19B RNF24 RNH1 RORA RP2 RPAIN RPL10 RPL10A RPL13A RPL14 RPL17 RPL19 RPL21 RPL23A RPL24 RPL26 RPL27A RPL3 RPL30 RPL34 RPL35 RPL35A RPL36AL RPL37A RPL38 RPL41 RPL5 RPL6 RPL7A RPLP2 RPS14 RPS15 RPS15A RPS18 RPS2 RPS20 RPS21 RPS23 RPS24 RPS25 RPS27 RPS27A RPS28 RPS29 RPS3 RPS4X RPS7 RRAGC RRAS RRP12 RSAD2 RTN3 RTN4 RUNX3 RWDD1 RXRA RYBP S100A11 S100A12 S100A4 S100A6 S100A8 S100A9 S1PR1 S1PR4 S1PR5 SACM1L SAMD3 SAMD4B SAMD9 SAMD9L SAMHD1 SAP25 SAT1 SBDS SBF2 SBNO2 SCAMP4 SCIMP SCLT1 SCML4 SCO2 SCPEP1 SDCBP SDF4 SEC11C SEC14L1 SEC22B SEC61G SEC62 SECTM1 SELENOK SELENOM SELENOS SELENOW SELL SEMA4A SEPTIN1 SEPTIN7 SERINC5 SERP1 SERPINA1 SERPINB1 SERPINB9 SESTD1 SET SFT2D1 SGK1 SH2B3 SH2D1A SH2D2A SH2D3C SH3BGRL SH3BGRL3 SH3BP2 SHKBP1 SHOC2 SHTN1 SIGIRR SIGLEC1 SIGLEC10 SIGLEC14 SIPA1L1 SIRPA SIRPB1 SIT1 SKAP1 SKAP2 SKP1 SLAMF1 SLAMF6 SLC11A1 SLC12A6 SLC12A9 SLC15A3 SLC16A3 SLC24A4 SLC25A37 SLC25A6 SLC2A4RG SLC2A6 SLC31A2 SLC38A1 SLC39A10 SLC43A2 SLC43A3 SLC4A7 SLC6A6 SLC7A7 SLC8A1 SLFN12L SLFN5 SMAD7 SMAP2 SMARCA2 SMC3 SMCHD1 SMCO4 SMIM10L1 SNAI1 SNAP23 SNN SNRPB SNRPB2 SNRPD2 SNRPF SNRPG SNRPN SNTB2 SNX10 SNX18 SNX2 SNX27 SOCS3 SOD1 SOD2 SORL1 SORT1 SOX4 SP1 SP110 SP140L SPAG9 SPART SPCS2 SPCS3 SPECC1 SPI1 SPINT2 SPN SPOCK2 SPON2 SPOPL SPSB3 SPTAN1 SPTLC2 SPTY2D1 SQOR SRGAP2 SRGN SRI SRP14 SRP9 SRPRA SRSF2 SRSF7 SSB SSBP3 SSBP4 SSH2 SSR2 SSR4 STAB1 STAT1 STAT2 STAT4 STAT6 STEAP4 STIM2 STING1 STK17A STK39 STK40 STN1 STOM STUB1 STX10 STX11 STX3 STX7 STXBP2 SUB1 SULF2 SULT1A1 SUN2 SURF4 SUSD6 SVIL SVIP SWAP70 SYK SYNE1 SYNE2 SYNGR2 SYNRG SYTL1 SYTL2 SYTL3 TAB2 TALDO1 TAMALIN TANK TARS3 TASL TBC1D1 TBC1D10C TBC1D19 TBC1D2B TBC1D9 TBCB TBL1X TBX21 TBXAS1 TC2N TCF4 TCF7L2 TCIRG1 TENT5C TERF2IP TET2 TET3 TFDP2 TFE3 TFEC TGFB1 TGFBI TGFBR1 TGFBR3 TGIF1 THEM4 THEMIS THEMIS2 THUMPD1 TIAM1 TIMP1 TIMP2 TKT TLE3 TLE5 TLR1 TLR2 TLR4 TLR6 TLR8 TMA7 TMBIM4 TMED10 TMEM123 TMEM140 TMEM14B TMEM154 TMEM170B TMEM176B TMEM181 TMEM258 TMEM263 TMEM35B TMEM88 TMPO TMT1A TMX4 TNF TNFAIP2 TNFAIP3 TNFAIP6 TNFAIP8 TNFRSF18 TNFRSF1A TNFRSF1B TNFSF10 TNFSF12 TNFSF13 TNFSF13B TNFSF9 TNIK TNIP1 TNRC6C TOB1 TOM1 TOMM5 TOMM7 TPD52L2 TPM4 TPP1 TPRG1 TRAPPC10 TRAPPC5 TREM1 TRIB1 TRIM22 TRIM25 TRIM38 TRIM56 TRIM8 TRMT1 TRMT112 TSC22D3 TSEN34 TSEN54 TSPYL1 TTC14 TTYH3 TUBA4A TUBB4B TUT4 TUT7 TXK TYMP TYROBP UBAP1 UBB UBE2D1 UBE2D3 UBE2J1 UBE2L6 UBE2Q2 UBE2R2 UBE2V1 UBE2Z UBL5 UBXN11 UFC1 UHRF2 UNC119 UNC93B1 UPF3A URI1 USP10 USP15 USP18 USP28 USP3 USP32 USP4 VAMP2 VASP VCAN VCPIP1 VEGFA VIM VMP1 VNN2 VPS13A VPS36 VPS8 VSIR WARS1 WAS WASHC4 WBP2 WDFY2 WDFY3 WDR26 WSB1 WTAP XAF1 XCL1 XPO6 YBX1 YBX3 YPEL2 YTHDF3 YWHAQ ZAP70 ZBTB1 ZBTB2 ZBTB35 ZBTB38 ZBTB44 ZCCHC2 ZDHHC20 ZFAND5 ZFC3H1 ZFHX3 ZFP36 ZFP36L1 ZFP36L2 ZFYVE16 ZFYVE28 ZMIZ1 ZNF106 ZNF267 ZNF276 ZNF365 ZNF385A ZNF428 ZNF467 ZNF516 ZNF600 ZNF639 ZNF683 ZNF791 ZNF827 ZNF83 ZNF831 ZNF91 ZNFX1 ZNHIT3 ZRANB2 ZSWIM6 ZYX
Column: pnas.2221007120.sd02.xlsx-Terminal_effector_CD4-gene
Caption: Dataset S02 (XLSX)  Click here for additional data file

Paper: PMC10293805 (part 5 of 24)
